Paper: PMC11607980
Gene lists read by software from the paper's tables and supplementary files (Rummagene). Names were converted to human gene symbols, whatever the organism studied; row order is not kept.

Column: 12953_2024_Article_237.nxml-Table_1-Genes
Genes (9): CD14, CYBB, FCER1G, FGR, GAPDH, HCK, HK3, SPI1, SYK

Column: 12953_2024_Article_237.nxml-Table_3-Genes
Genes (8): CD14, CYBB, FCER1G, FGR, HCK, HK3, SPI1, SYK

Column: 12953_2024_Article_237.nxml-Table_10-Factors; 12953_2024_Article_237.nxml-Table_14-Factors; 12953_2024_Article_237.nxml-Table_15-Factors
Genes (7): CD14, CYBB, FCER1G, FGR, HCK, HK3, SYK
